Source: Rummagene, which extracts columns of genes from supplementary tables. Genes are given as human symbols even where the study used another organism, and not in the table's order.

Genes (20): ABCA1, ALDH1A1, CAGE1, COL4A2, DSPP, ERBB2, FANCD2, FASN, HSPG2, ITGA6, KMT2C, LIG1, MADCAM1, MSH6, NET1, PALLD, PLCE1, RUBCNL, SYNE1, TTN
Column: genes-14-02055.nxml--Gene
Caption: Finally, we prioritized genes with just LOH events using Varelect, and as evident from **Table 6**  List for each patient of the top 10 passenger gene variants identified from CGI, which also exhibit a LOH event elsewhere in the same gene. This suggests that potentially both alleles are non-functionalALDH1A1ABCA1CAGE1RUBCNLCOL4A2PLCE1SYNE1MADCAM1NET1HSPG2MSH6ERBB2PALLDFANCD2KMT2CTTNFASNLIG1DSPPITGA6

Genes (36): ALK, AOPEP, ATM, AXIN2, BARD1, BMPR1A, BRCA1, BRCA2, BRIP1, CDH1, DICER1, ERBB2, ERBB3, FANCC, FLCN, GALNT12, KIT, LRRC56, MLH3, MSH2, MSH6, NF1, NTHL1, PALB2, PALLD, PMS2, POLE, PRKAR1A, PTEN, RAD51C, RET, STAT3, STK11, SUFU, TSC2, WT1
Column: genes-14-02055.nxml--Top_20_Genes_with_LOH

Paper: PMC10671510
